Source: Rummagene, which extracts columns of genes from supplementary tables. Genes are given as human symbols even where the study used another organism, and not in the table's order.

Genes (44): A1BG, A2M, ANXA1, ANXA2, APOD, ARSA, AZGP1, C16orf89, C3, C4A, CA1, CD14, CKB, CP, CRYAB, CSPG4, CTSD, EGF, FUCA1, FUCA2, GAA, GALNS, GLB1, GNS, GUSB, IGLL5, ITIH4, LRG1, MASP2, MPO, OLFM4, PLG, S100A8, S100A9, SERPINA1, SERPINA3, SERPINA5, SERPINA7, SERPINB12, SERPINC1, SGSH, SLC4A1, TF, TGM4
Column: oncotarget-08-44217.nxml--Gene
Caption: to be altered were those with a significance cut off value of Zq ≥ **1**  Proteins identified in urinary exosomes from hypertensive patients under chronic RAS suppression showing significantly altered levels in response to albuminuriaIGHG2LRG1A1BGAZGP1GNSFUCA1GALNSFUCA2ANXA2ANXA1GAASERPINA3GUSBARSAPLGSGSHIGLL5SERPINA7CPC3SERPINA1TFTGM4C4AGLB1IGHG1C4B-1SERPINB12CTSDOLFM4SERPINC1CRYABMPOCD14CA1MASP2SLC4A1APODSERPINA5S100A8S100A9CSPG4CKBEGFA2MC16orf89ITIH4

Paper: PMC5546475
